Paper: PMC12568667
Gene lists read by software from the paper's tables and supplementary files (Rummagene). Names were converted to human gene symbols, whatever the organism studied; row order is not kept.

Column: fphys-16-1679278.nxml-TABLE_2-Biomarkers
Genes (6): IGFBP1, IGFBP3, IGFBP4, IGFBP5, IGFBP6, IGFBP7
